Gene lists read by software from the paper's tables and supplementary files (Rummagene). Names were converted to human gene symbols, whatever the organism studied; row order is not kept.

Genes (39): ECM1 ACTB CLEC7A VIM PROS1 TMEM119 C5AR1 GPR34 PILRA CX3CR1 UBASH3B CCR5 CNP THBS1 SLC1A2 SELPLG CCL2 OLIG2 EMILIN2 MOG CMKLR1 CD68 NPY TGFBR1 GPR84 NPAS4 AQP4 HEXB LTC4S C1QA PLXDC2 MYB EDNRB OLIG1 ALDH1L1 GFAP FABP4 TREM2 MSR1
Column: pnas.1719259115.sd01.xlsx-A_Unique_genes-Gene
Caption: be consistent with data published by other groups (Fig. 3 C and D and **Dataset S1**)

Genes (39): SPPL2A SPP1 DISC1 C3 INPP5D CD2AP AP2A2 PSAP RNASET2 SQSTM1 PICALM STK24 C1QB APOC1 DUSP1 B2M HLA-B C1QA CD74 TREM2 A2M CASS4 RGS1 APOE SAT1 SLCO2B1 HLA-DRB5 CD33 FRMD4A HLA-DRA FTL GAB2 CTSB CD81 RIN3 C1QC LAPTM5 MPZL1 ITM2B
Column: pnas.1719259115.sd01.xlsx-B_B1_Ab_microglia_human-Gene
Caption: be consistent with data published by other groups (Fig. 3 C and D and **Dataset S1**)

Genes (25): CTSL MMP9 IL33R CYP27A1 NUPR1 COL6A2 TM4SF19 TPSD1 CIRSR HLA-DQA2 MMP12 KRT1 APOC1 CMA1 GRAP2 MS4A2 ACP5 MSR1 MMP14 RAPGEF2 CTSK ITGA2B CCL18 CHIT1 FCER1A
Column: pnas.1719259115.sd01.xlsx-C_top25_B1_Ab_M-CSF-Gene
Caption: be consistent with data published by other groups (Fig. 3 C and D and **Dataset S1**)

Genes (23): LIF TMEM154 GPRC5C MARCO IL3RA NDFIP2 IER3 IL9R ALDH2 SIGLEC6 UTS2 CALB2 CKAP4 FBP1 IGFL2 CLSTN3 CES1 TESPA1 SLC45A3 LGALS2 GPR34 SEMA7A CCL23
Column: pnas.1719259115.sd01.xlsx-D_top_25_B1_Ab-Gene
Caption: be consistent with data published by other groups (Fig. 3 C and D and **Dataset S1**)

Genes (24): PFKFB3 SGSH GPR183 RNASE6 MAFB CEMIP2 KCTD12 PPBP C2 RAB42 SLC37A2 SDS SGTB PITHD1 LILRB3 RNASE1 DPP4 IL1R2 LAIR2 IL18BP CPQ PLBD2 PCSK6 SH3BP5
Column: pnas.1719259115.sd01.xlsx-E_top_25_M-CSF-Gene
Caption: be consistent with data published by other groups (Fig. 3 C and D and **Dataset S1**)

Genes (11): HEXB S100B IL10 GFAP CX3CR1 SLC1A2 ALDH1L1 TMEM119 ARG1 MRC1 AIF1
Column: pnas.1719259115.sd01.xlsx-G_Primer-Gene_name
Caption: be consistent with data published by other groups (Fig. 3 C and D and **Dataset S1**)

Paper: PMC5777004
